Paper: PMC6721595
Source: Rummagene, which extracts columns of genes from supplementary tables. Genes are given as human symbols even where the study used another organism, and not in the table's order.

Column: cells-08-00786.nxml--Unnamed_0
Caption: chemoattractant protein 1 (MCP-1), and RANTES (Regulated on Activation, Normal T-cell Expressed and Secreted) (**Table 3**)  The profile of cytokines, chemokines, and growth factors released by MO.3.13 cells and hOPCs supplemented with FOM or LO. Data are presented in pg/mL as means ± SD from four independent experimentsMO3.13IL-1βIL-1raIL-2IL-4IL-5IL-6IL-7IL-8IL-9IL-10IL-12IL-13IL-15IL-17AEotaxinFGF-2G-CSFGM-CSFIFN-γIP-10MCP-1MIP-1αPDGF-bbMIP-1βRANTESTNFVEGF
Genes (17): CCL2, CCL5, CXCL10, FGF2, IL10, IL13, IL15, IL17A, IL1RN, IL2, IL4, IL5, IL6, IL7, IL9, TNF, VEGFA
